Gene lists read by software from the paper's tables and supplementary files (Rummagene). Names were converted to human gene symbols, whatever the organism studied; row order is not kept.

Genes (865): HSD11B1, IFITM1, FAS, EIF2B3, DENND2A, ITGAM, IFNGR1, PDHA1, GTPBP4, HDC, CD81, FKBP11, FCGRT, RPS6KA4, STK25, APOC4, IPO8, RRP9, SGMS2, FZR1, ARPP19, CCR6, BET1L, TIMP2, OAS3, NINJ1, PUS7L, SRSF6, CDC42EP2, ICAM2, COTL1, GATA2, DEDD2, OLFM4, SLC13A3, NUP205, UBE2E2, FRRS1, IL27, SHKBP1, NR1H3, TPH1, CHST13, TNIP1, LCP1, ATP6AP2, ALDH18A1, RHOB, CD55, LPXN, NUB1, RIN3, SLC2A3, NQO2, MXD1, B4GALNT1, NME3, ALOX15, DUSP7, PDPK1, PIH1D1, ODC1, PLEKHM2, CPE, MTREX, EDNRA, C12orf57, RDH12, NUP42, PDIA4, VKORC1, HSPA9, CHI3L1, HIP1R, LYL1, LMTK1, RNF213, SEPHS2, EARS2, UBTD1, COLGALT1, GSTK1, MSRB1, MT-CO2, DENR, CD82, RAB15, PARP6, TFAM, MRPL16, TBC1D2B, KCNK13, EXOC6, ST3GAL6, GSDMD, PPP2R1A, SPI1, LTB4R, HTRA2, HINT2, HCLS1, NOL8, DTX2, PHPT1, RNF4, UGCG, BATF, MTHFD2, CD300LF, LGALS9, ZSCAN12, GPR141, TIMM17A, SUMO3, FARSB, MAGED1, KLF13, HNRNPAB, STAB1, SEC61A1, DUSP2, PTGIS, PSMB9, CEBPE, UTP4, IPO5, PIP5K1A, RASL11B, EIF2AK2, BCL7A, EPHX1, GPR68, FCRLA, PEF1, GBP2, SCHIP1, MT-ATP6, IRAK2, DDX1, LBP, REXO4, SEC61B, NOP14, VSIG4, BST1, DYNC1LI1, ECI1, ZFAND2A, IRAG2, CDKN1C, SERBP1, MRPL4, RB1, TMEM205, THOC1, RPL30, S100A8, TCIRG1, PSD4, SLC40A1, BCL2L11, STIP1, YKT6, TRPC4AP, ZMIZ2, LYVE1, MED16, UBR5, PSME3, CH25H, TMEM115, EHD1, FABP3, ENO2, GPC1, BCAP29, NARS1, FCRL5, RAMP3, RPS3A, LST1, RBM12, UBXN8, ARHGAP21, ENG, TREX1, CHAC1, FMNL1, NENF, PTAFR, TNFSF12-TNFSF13, SPP1, SOCS3, LTV1, SCAF1, BATF2, PLCL2, CDC42EP3, PTPN18, HNRNPC, TREML4, MSN, ZNF512B, TBC1D13, CMTM7, ANKS1A, NPY, POLA2, AP2A2, PRKCB, BAD, F5, CCDC126, GAR1, ADAR, SH2B2, PIK3R6, NUP160, TMEM120A, VPS37B, LDLR, HP, GGTA1, APBA3, PGLYRP1, CDKN2D, ADAP2, SLC41A2, AGRN, ASNS, CD86, DIRAS2, MFSD2A, CLIP1, OGFR, ALYREF, MAPKAPK2, C1QB, PDGFA, OXSR1, MFGE8, FGD2, PSMG1, LCN2, F8A1, TBC1D2, GPR107, ZNRF1, DDOST, TNF, QTRT2, KPNA1, HAVCR2, MAML2, CSNK1G3, CDR2, RPL18A, NPLOC4, ROCK1, EDN1, PHF10, RPL3L, SPRED1, MVD, PROK2, SFXN1, FPR1, IFIT3, ARID3A, H2AC13, FLI1, ASZ1, ZC3H18, SCAMP1, PRTN3, ZC3H12A, MAP3K3, MREG, PARP12, SULT1A1, PSMA7, POU6F1, INTS10, CYP27A1, NSMCE1, CREG1, ZC3H12D, ARRDC1, GALNT11, MICAL1, MRPS26, PDCD6IP, DMKN, PRSS35, HSD17B8, PPP1CA, SLC6A13, DCTN1, RNF144A, CYTIP, IFNLR1, TXN2, BOLA2, ITFG2, ISYNA1, TGFB1, CRYL1, ARHGAP27, NAA16, SERTAD1, CPNE2, GNB2, EEF1AKMT1, CKB, NIFK, STXBP3, TSC22D4, PTK2, SDAD1, CSNK1E, MT-ND1, CD37, SGK1, ADK, POU2AF1, PCBD2, DGKD, TIGD2, DGAT2, IL1R2, RRP15, IL10RA, FYB1, RPS6KA3, CHAF1B, UBE2L6, SELENOP, NISCH, MAP3K1, TFDP1, METRNL, ARF5, PSMG2, NFKBIA, ULK1, OSGIN1, NSUN4, RABAC1, PLXNB2, PCYT1A, MGAT4B, LSM6, EPHX2, WDR45, IFIT2, C1QA, SEC11C, TSPO, NFE2, RTP4, BZW1, KLF6, MMP25, PRDX5, SP140, ANTXR2, ATP5IF1, DCUN1D5, ZDHHC18, MAPK13, HMGN3, EEF1E1, NKG7, STXBP5, CTSC, SLC19A2, GALK1, PLK3, NOC3L, NKRF, TMEM164, IDO1, GIMAP6, TMEM176B, GMDS, CCR5, UTP6, HDAC5, MSH6, EIF2A, SQSTM1, FAH, CRYBA4, CLCN7, GNG10, POLR1E, LAMTOR2, CCDC12, APLP2, SMAD3, CWF19L1, SETD1A, ORM1, PDZK1IP1, RYBP, ACSL1, SNX20, ADAM17, MGST3, ORAI3, ZFYVE1, BTLA, IGF2R, MEFV, SUPV3L1, GIMAP1, HDAC7, BZW2, NUCLEOLIN, MYO1F, PIAS4, TRPV2, KLF3, DYNLT2B, TTLL2, HSD17B4, PIK3AP1, ARHGAP9, RAB5B, CTSG, CHRM3, ADM, CAMP, SPHK2, WNT2, TLR7, LASP1, CTPS1, RSAD2, LRRC25, NOL12, ASB2, NFAM1, PSAT1, FXYD6, GLO1, PPP1R9B, CNRIP1, SH3BGRL, SLC39A11, IL6, CAMKK2, CAV1, DOCK2, STARD3, WDR75, RYK, LMF1, RPL19, RHBDL2, HSP90AB1, SF1, STK40, PCYT2, FGL2, H2BC9, RSL1D1, TIMM10, ATP1B1, SLC7A8, STAT2, ATP6V1H, INSL6, SRSF7, STK17B, SCAND1, SLC30A5, USP24, EIF4G1, HDAC4, NDUFB10, SLC8B1, BLNK, IL12A, DYNLT3, ASTE1, AASDH, MMP9, ZBTB7C, PRRC2A, ATP6V0D1, POLR2L, MRPL23, TRMT10A, ARAP3, UBFD1, CDK2AP2, UBAP1, WIPF3, CDK9, CAPZA1, GJA1, SMARCAD1, MRPL52, ERRFI1, HMGCL, AREG, HADHB, ESRRA, ABHD14A, CMA1, ARHGAP30, YIF1B, CD177, PDLIM1, BANK1, RAF1, RHBDD1, RARS1, FMNL2, LONP1, RGS10, CAB39L, IRF7, CWF19L2, MAP4K3, ATP2A2, AK3, IFI35, KMT5A, SMOX, IMMP2L, ARF4, H2AC7, RPL7A, MMP2, DPEP3, MRPL53, S1PR2, PRMT6, PAPOLG, RBM15, COQ2, CORO1A, FOLR2, CRTC3, PRMT3, PPP3CC, CCDC90B, CDKN2B, MLXIPL, TREM1, TOB1, TNFRSF1A, DNASE1L3, RBCK1, USP18, TBC1D20, NRN1, ECI2, APOC1, COXFA4, KLK8, RNF19B, CYB5R1, GLRX, RHOG, HS3ST1, PTGR3, ACTN4, MTAP, MAPKAPK3, RPL21, AQP9, NAGA, KEAP1, HSD17B10, MICU1, FSCN1, FLNB, SRPK3, S100A9, APOBR, VASN, TMCC1, GNG4, PROS1, EGR2, H2AC15, DENND1A, CDC42EP4, CDC42BPB, ID1, NEDD1, TMEM140, ARF3, INTS7, F7, SERTAD3, ACTB, DUS4L, EIF1AD, MS4A1, DHX58, PRG2, CHST7, LAMB3, MGST2, EMD, MCM10, MRTO4, OAZ2, IRF9, FCGR1A, CSF1, CD84, SRSF3, PIM3, ADAT2, FARS2, TMEM131, ISG20, ACBD6, PER1, BEST1, CHRNB1, PDLIM7, CRKL, TLR6, TOR3A, HMG20B, BLCAP, ARRB2, PNKP, SETD6, BRIX1, CFP, PRPS1, PRKAG1, TMOD3, BSCL2, ADAMTSL4, TMEM97, TTC27, PHTF2, TNS3, ATP5F1D, EIF5A, RETSAT, PRRG2, SMPDL3B, SLC28A2, GFPT2, ABHD14B, EHBP1L1, CCL24, TNFRSF1B, CLPTM1, LTF, JAGN1, SPART, TRIM56, DENND3, STT3B, GAPDH, PTK2B, PNPLA2, PLD1, NRBP1, KDM6B, PLEKHO2, CXCL9, GARNL3, GADD45B, GNL2, ABHD4, ST3GAL5, IKBKE, GNPTAB, SMARCB1, EBI3, DPEP2, SCD, SAV1, GABARAP, ENO1, NOP53, TRB, RIGI, SLC6A12, SSR2, CD83, NADK, FERMT3, CCL5, GIMAP5, PKM, MAP2K4, TAPBP, IRF5, LTB, KRT86, H2AC20, CD2, TPBG, SDF2L1, CALML4, VWF, EIF2S2, GATA6, EDC4, ABCB7, DOK2, PTGIR, ATP5PD, NT5DC2, MYL4, ZSWIM1, RPN2, CAMTA2, TREM2, PSME2, EXOSC1, SEMA4A, CDK5R1, IFNG, ST6GALNAC3, MAEA, ANP32E, FCMR, PLSCR1, FLNA, DYM, CYFIP1, GET3, JUN, PLIN2, DDIT3, GDE1, ABHD11, RXRA, QDPR, ARFGEF2, KRT10, PI16, YAF2, SEC14L1, SLC25A17, TMEM43, SORL1, ADARB1, LRRC41, MCOLN2, PSMB8, CLDN1, PIAS3, TIMD4, SSR4, RHOV, ME2, SLC50A1, EDNRB, SPSB2, LTC4S, IL10RB, UFC1, SLC11A1, E2F4, ITGB2, TSC22D3, IDH1, ETFB, LARP1, POLE4, CRTAP, STT3A, NKIRAS2, GPT2, EXTL2, CPQ, DTX3L, DBR1, CSF2, ITGA5, TDRD7, GPR183, ZBTB7A, OASL, PCGF6, RPS6KA2, MOCOS, STAU2, EI24, CEACAM1, UBA7, IGF1, CAMK2N1, PDAP1, P2RX4, MRPS7, PIK3CG, ASPRV1, MFSD11, CHCHD7, HMOX2, PGAM5, EIF3L, OAS2, DGKZ, FPGT, CD72, TRPS1, PNPLA7, CHORDC1, TAP1, SYNGR2, PNO1, CUL5, ANPEP, SMPDL3A, DGAT1, CAP1, JAKMIP1, PLXND1, SEC63, CAPNS1, PES1, PF4, CLEC6A, RBM38, TRAFD1, SPEN, HLCS, FRMD6, THAP12, SEMA4D, IL1A, PTX3, UPP1, LEO1, ITGAL, SLC29A3, OXA1L, PAK2, RRP12, S100A1, PUS3, CTSE, PPM1G, ATP6V1A, GHITM, ZNHIT2, G0S2, FDPS, FLCN, STK38L, H2AC12, ELOC, CTSK, HTATSF1, RPL31, GPR171, MRPL50, EVI5, MANEA
Column: pone.0032150.s001.xls-Sheet4-Unnamed_1
Caption: the four groups and the group of 3,692 differentially expressed genes are summarized in **Table S1**  (XLS)  Click here for additional data file

Genes (2162): LPCAT2, SLC13A3, EEF1G, ACBD6, VCP, EIF1AD, IMMP2L, CHAF1B, BCL7A, LRP1B, KMT5A, CSF3R, DIS3L2, CMA1, CACNA2D3, EXOC1, GEMIN4, NCKIPSD, BAZ2A, MXD1, BLNK, SAV1, H2AC15, FAS, ALDH3B1, CSDE1, GSDMD, PHYKPL, DPEP3, TNS3, UBE2F, PTPRR, PAM16, RNF10, CCNH, KLHL17, LIPN, GALE, SLC16A10, BMI1, EXOC6, MGAT4B, MTMR14, TMEM127, ERP29, PNPLA2, SAP30, SUMO3, METRN, DYNC1LI1, MSI2, PEX5, TG, TCF25, SIK2, GRK5, F9, SERTAD3, EPRS1, TLR6, CHD9, LYZL4, VPS37C, RHOC, CYP11A1, HSH2D, BTBD1, RAB24, TUT7, DUS2, NRM, FRMD4A, CACNA1D, ZXDC, GPR18, FBXO46, GATA3, FARSA, PILRA, RPS27L, DOLK, PLIN2, WAPL, TENM4, TOP3A, MPEG1, CSF2RB, TECR, MRPL37, AP2A2, BTD, CNP, FDPS, FKBP1A, PDZK1IP1, TTYH3, POLR2H, DLAT, P2RY14, CDK4, DGKG, SF1, PPOX, SLC29A3, CD37, LGI3, ZFYVE1, SARS2, ABCF2, RBM38, DPH3, SMAD1, CSF3, IKBKG, AGFG2, ARGLU1, OCRL, PGD, ABI1, MED18, PACSIN1, TNFRSF1A, NUP160, ATP6AP2, THTPA, NT5C3B, GSS, RPS6KA2, JAGN1, COPS7A, RPP38, MORF4L2, SLC6A13, RAB11FIP5, ATG7, LUZP1, TCEAL9, CD180, PDS5A, WIPI2, MRPS10, ACP2, HK3, WDR24, CHST3, CD79B, ABHD4, BATF2, ARL2, RALGDS, ACSL1, ZSWIM6, MRPS18B, HMGN1, PIAS4, ARID5B, LFNG, MYO7A, UNC119, ST6GALNAC4, ALOX5, NIPSNAP2, RNASEH2C, ZFYVE26, FARS2, ZNF276, B4GALT1, SFI1, OLFML2B, RNASEH2B, HOMER2, DCSTAMP, ARID3A, MRTO4, MED12, GRAMD2B, SYMPK, ZBTB32, H2AC20, UPF1, AP1S1, ATPAF2, FURIN, SORD, ZDHHC13, DUS3L, BNIP1, WDR5, PDLIM1, USE1, GRINA, IRF5, ALAS2, PLP1, SDF2L1, SPRYD4, GLRX5, GCHFR, UQCR11, GRK2, ASNS, SULT1A1, ATG4D, TOMM7, POFUT2, PSIP1, DHX37, IMP4, CDYL2, SLC35B4, ICMT, AQP9, MKS1, TLR7, VRK1, DGCR8, OLFM4, NUDT9, KLF3, PLD2, SLC2A1, SRSF1, ASPSCR1, ODC1, SLC25A5, TLNRD1, WDR45, PTS, ARFGAP2, HINT3, ARHGEF18, SH2B1, CXCL10, DTNB, SCAF1, ATP2B1, GGA3, RNF215, ATP6V0D1, SIGIRR, SERPINH1, TMEM14C, ABHD11, CSTF1, BOP1, PRUNE1, HM13, WWP2, PSME2, ATXN3, SDAD1, CHPT1, KLHDC4, RAB5B, ARID3B, CYB5R1, ABCD1, MACROD1, SLC8B1, KRR1, IRX3, ILDR1, APPL2, PPP1R9A, MPV17L, COL16A1, DDX49, PPP1R10, MRPL39, BBS7, IPO9, TBC1D13, FBXW7, RTF1, BMPER, CCDC28A, NFU1, PTRH1, SERBP1, CIB2, TPRA1, MAP3K1, NRBP1, CDC42SE1, CAPN2, ECI1, TAPBP, FLVCR2, SNRPG, SCN1A, CD3G, BMP8A, SLC10A6, GNB4, BTLA, GINS1, IRGQ, UBE2H, FMNL2, IL2RG, TAF10, CHRNB1, DPM3, BCL2L11, UAP1L1, OTUB1, CCDC97, ARRDC4, SGMS2, IMPDH2, PRKCZ, CAPZA1, TTLL2, SCIN, NBR1, STAT1, SMPDL3A, NUP205, TRAFD1, UBTD1, ELOVL1, MOCOS, ELOB, IPO13, HMGN5, IGSF3, DDIT4, UBAP2L, SRSF6, ATOX1, KREMEN1, COBL, MECR, SLC39A9, MRPL38, PDLIM2, DUSP10, BPNT2, FFAR4, DMAC2L, CH25H, MCOLN1, RBMS2, CDV3, UTP6, PDK4, FLCN, TNKS2, THUMPD3, SBNO1, COPS5, ADAP2, IFNGR2, MEIS1, SLC7A3, UBE2E3, CCL5, DCAF4, HGS, LMNA, S100A5, ZNF296, DCTN4, MAPK11, HOXB4, INTS10, SEMA4D, PGAP3, H2BC15, CD84, SLC5A6, CCM2, TNFRSF1B, HEXD, PRRG2, CDK5, RNF4, PLXND1, EIF3I, ZCCHC9, CAMTA2, ARPC4, MRPL30, GLDC, ATF4, TSEN2, IRF7, SOCS4, ITGAL, TOLLIP, NDEL1, CCT3, DNAAF10, SMARCB1, PARP14, GBX2, HBP1, MYCBP2, TOP1MT, MAEA, DPP9, GPR108, CRELD2, RYK, NPTN, CAMKK2, TMEM164, DHX58, MRPS35, RBM8A, SRSF11, SNRPA, ZFAND2B, PLPBP, VDAC1, SYT8, ITGA5, PRMT3, MAP4K4, PDCL3, STAC2, TBC1D5, PDE2A, SDC2, PRKRA, SOAT2, RNF34, PRKCH, RBM39, DCP1B, PIAS3, CSF1R, SLAMF1, SELENOW, CNOT4, GBP2, PCGF6, ACTR1B, MFSD8, SPRED1, ECH1, REL, QSOX1, NIFK, GLA, FUT4, AKAP11, SP100, IDH3G, SAG, B3GNT8, WFDC12, VAV1, SYNRG, SND1, SPATA21, PTK2B, RBM47, SLC35D2, HEBP1, ARF5, INTS5, PELP1, STARD3, GPR132, SOAT1, CD83, ATP5F1C, IFI35, COL4A2, CSNK1D, MAFG, ATP5PB, PPARGC1B, ATP7A, MET, BZW2, AVPI1, SOCS2, DPH2, SLC25A10, VEGFC, PSMB8, SCAND1, RAB11FIP4, SERPINE2, CD63, STS, RPS26, CEMIP2, EDNRB, GTPBP3, PRPF18, IRAK1, PDCD6IP, GLG1, RRP15, CREBL2, EIF5A, IQCB1, FANCL, CHD4, SFT2D3, KLF6, SULF2, PGAM5, SMOX, ARFGAP3, TMEM183A, GPX3, TXNL4A, MAPKAP1, AGAP3, TCIRG1, PRICKLE4, LY9, MCUB, H4C9, CD72, CDC42BPB, GPR35, CD177, COMT, GPN3, HAMP, CRBN, ZBTB45, S100A4, PADI4, EBF1, PSMG1, H3-3A, CNPY2, ATP6V0A2, RAB5A, ELP2, SGTA, PAK2, MNT, IL18RAP, PSTPIP1, PLXNB2, RPL13A, GSTT4, CCDC3, EXOSC4, IQGAP1, PER1, LEMD2, ABCA8, MCM10, CHST13, SCG5, MXRA8, NAA30, MX1, GBA2, TSPO, DCLK2, NPEPL1, CACNA1S, CD86, OXA1L, UROD, TTYH2, DLG5, RBM26, RPIA, VPS41, CRHBP, FKBP9, DPYSL4, PDE1B, EDN1, LRG1, MRPS28, RFFL, ANKRD54, GPR84, TPM4, TAOK1, TPSAB1, NKG7, RAB3GAP1, CRIP2, UPF3A, SERF2, MAPK6, PCYT2, RCC1L, THAP12, TPPP3, NDUFS6, LRIG3, CHAC1, UBFD1, STAT5A, DAPK3, CHST11, EXOC2, FBXL15, IGF2R, CAD, RPS6KL1, NDUFS8, SDC3, TNFRSF12A, SRSF7, PMM1, CDK11B, KDM6B, HAPLN2, ID1, ACLY, CAND1, JUN, TIRAP, CYP27A1, NME2, CNOT9, GFPT2, LTB, CD28, VASN, IRF1, MTF2, LRRFIP2, C1QA, KLHL21, GSK3B, TAP2, ASB2, IRF3, NCEH1, ALKBH5, TNFAIP8, LSM3, PTGER2, NPLOC4, TPO, SPTLC2, PNPLA7, MKNK2, PARP12, DUSP22, SNAI2, ZYX, HDC, CDR2, PCBD2, PHF13, RGL2, ATP6V1G1, TBC1D20, NSF, ZFAND2A, ATP10A, KPTN, ZDHHC18, MCL1, ATF7IP, ATG2A, EDEM2, CTDP1, SUSD4, FNDC3B, CAMK2N1, CYP51A1, PON2, GLRX2, DAP, YOD1, ARL2BP, PHF8, RDH12, CPSF1, PPP2R1A, ITGAM, KCNJ8, COQ8B, PROS1, TUBA1A, KCNB1, LSG1, CXCL13, U2AF1L4, MICU1, TRAPPC3, DCTN1, LRRC25, GTF3C2, WDR3, EPDR1, NSMF, FBXO31, ARRDC1, KAT2A, RSRC1, EEF1D, SRXN1, KCTD14, INO80, SHISA5, VAC14, MEA1, ARAP3, DPP7, GOLM1, MMP9, FCGR2B, FBXO44, PIK3CA, DDT, HSPA9, HSP90AB1, ADAMTSL1, RASGRP2, CYGB, CAMTA1, APH1B, ZBTB7A, CSF2, C12orf57, ARL5C, MSX1, MRPL23, ING2, RPL32, CREB5, ATXN2L, GATD1, QDPR, STAT2, MED15, CDCA8, PCYT1A, MAP3K11, MAK16, SLC27A4, CHAF1A, LAMB3, LYRM1, CSNK1E, H2AC11, HAAO, UBE4B, AMOTL1, HSD17B4, SETDB1, ZNFX1, ENG, LYSMD4, HLCS, BOLA2, AS3MT, UBAC2, MRPL4, POGLUT2, RASA4, SUPT16H, RAMP3, IRF9, HAGH, BIN1, PYGL, NAB2, TMEM38B, POLR1D, RBCK1, VWF, KDM8, DBI, DUS1L, SF3A3, SLC32A1, LGALS9, ATP5IF1, AGO2, VSIG4, TDP1, FBXO42, PTPRO, CMAS, ACAD9, ZMYND11, FCGR1A, PLCD1, CCNE1, TMEM41A, ANKRD13A, BEX3, KRT24, BRPF1, H2BC9, COX6A2, REXO4, ARL10, PLEKHA2, SIRPA, SNRPD1, CAMP, TMEM131, RFWD3, PRRC2A, SYNGR2, NUDCD3, GIN1, ARMCX2, ISYNA1, SPSB2, EEF1E1, PBK, AXIN2, CLPTM1, PSME3, CRTC3, ATP6V1E1, CSNK1G2, PTPN18, PARD6A, NPPA, RNF41, CCN2, P2RX4, STARD10, PDGFA, NMRAL1, NID1, NR1H2, ESRRA, MTIF3, LDAF1, GPT, PRR7, GPR19, FLNB, TRABD, DMKN, DCP2, SNRPB, TMF1, SNX2, SEMA4A, ARHGAP27, BCKDK, ZFTRAF1, CUL5, CCR5, RPS15A, RCL1, KIF13A, CEP41, SREBF2, COPS7B, DVL2, ANO10, LGALS3, TGFB2, MAX, G0S2, NRROS, FBXO7, NRBP2, AK1, RTEL1, SYDE1, TTC19, FXYD5, ANP32E, GMPS, LDB1, ERGIC3, HTRA1, PVR, CYB561, OSGIN1, CIC, WFS1, DRD1, TOR1A, UNC119B, HASPIN, WHAMM, SPR, UQCRB, NME3, RNPS1, DUSP1, LCK, GANC, ENC1, KIF23, PKNOX1, DDIT3, RNF181, TMCO6, FIZ1, POLR2J, RPL27A, SNX20, PPP1R9B, TNFRSF13B, ZDHHC21, CLK4, XYLT2, ENDOD1, HSD17B8, GNPDA1, CXCL2, TPP2, FASTK, SETD2, SFMBT1, HS3ST1, SEC61G, PHPT1, AP1G1, GTF2E1, GIMAP7, VGLL4, GOLIM4, OCEL1, BANK1, TRIT1, WIPF2, PPP1R14B, ALG9, ATN1, TTC14, SH3BGRL, BEX4, ELP3, EPHX2, TRAPPC2L, GUK1, SRD5A3, ATP5F1E, PARP6, ITGB1, MRPL55, RIPK3, CDCA3, GTF3C4, FUNDC1, XRN1, GSTZ1, ATP6V0B, SULT4A1, IFNK, BMF, RIGI, ST3GAL5, ABTB1, KLF4, ZC3H18, SLC22A4, TNNC1, TRPM2, VPS39, KLHL2, PIK3R6, LASP1, NSMCE1, RPL34, ZC3H12A, HNRNPA0, PLEKHG4, MRM1, IL27, ILF3, CASZ1, TMX1, PRKAR1A, BATF3, NEK9, IFNGR1, FOXQ1, MS4A1, TMEM115, USP18, NDE1, VPS33B, PCSK7, SRRD, ATXN1L, MEGF8, TXNRD3, NFKBIA, GMIP, PHTF1, IL3RA, NOB1, SLC39A6, BDP1, CTDSP1, SLC25A12, DENND1A, ABCC5, GIT1, TIMM50, TNFSF13B, CORO1C, BTBD9, INTS4, DNASE1L3, CASP6, MBD3, ELMOD3, SLC35E4, SYK, MMP25, EIF3G, DHRSX, NR1H3, ECM1, SPG7, MTAP, CISH, HDGF, SLC35F3, RHBDD1, TYK2, GSG1, DTX2, RPL19, NT5DC2, CSPG5, PSMB7, ZNF219, MED4, ADD1, CAPNS2, RPL38, SEPHS1, ITGB2, ABCD3, MRPS11, YIPF3, PSMC5, PKN1, HOXB7, IFNG, IKZF3, BSCL2, SLC18A2, MYG1, DDX27, NDUFS2, RAP1GAP, POR, NOC4L, EI24, ARL6IP5, H2BC14, ADCK5, SLC27A1, COL20A1, GNA13, CCND2, TPRG1L, RAMP1, PTGIS, PTGES3, PBX2, INSIG2, PURB, GTF2H4, EML4, SDCBP, MRPL16, ADCK1, ING4, SPCS1, HINFP, APOC1, CD300A, CCL4, RPL12, CEACAM16, PITPNM1, GNG13, RPS6KA1, FARSB, ASTE1, TIMM17A, CRKL, PPAN, GPAT4, MND1, TWF1, H2AJ, EBPL, FXR2, PPP1R16A, TFIP11, MLXIPL, STIP1, ABCA3, RAB6A, ITPR1, CCDC71, SCNN1A, NAA40, RFTN1, USP40, NOX4, REXO1, GPR33, B4GALNT2, RPL28, INTS9, ACADVL, AP2A1, PPP1R11, HP, NSFL1C, TRMT1, SPPL3, LMF1, PDE6D, DCK, RHEBL1, ATP5MF, CDC42EP2, DEDD, RIDA, MFSD1, AGPAT1, HDAC7, ARHGEF2, C1RL, ZDHHC7, SH3KBP1, RXRA, PTPRCAP, CCDC50, CBL, SLC15A4, PIM3, ROCK1, AKT1S1, HIVEP1, GREM1, FLOT1, NR2F6, KLHL6, CSF1, BCS1L, SHKBP1, MAP2K2, PANK3, NUDT5, IFNLR1, RAB26, PRKAB2, RNF19A, APOC4, CCDC125, ITSN2, BEAN1, HK1, BAD, TMC8, DCTN3, CSAD, SNX27, DCLRE1C, F7, VPS72, CLIP2, MRPL2, STIMATE, NAPB, GAR1, RHBDD3, TMEM147, NUMA1, ZDHHC3, RPRM, DDB1, MAD2L1BP, LLGL1, ADGRE1, TOMM22, EIF4G1, MRPL33, TOB1, TAF6L, RHBDF2, SEC61A1, TOR1AIP1, CD151, AMDHD2, RNF167, CSF2RA, ARL4C, TSC22D4, UBAP1, MED22, SUMO2, NINJ1, SBF1, NME1, LTBR, SRPK1, MAPK13, ADORA2A, GPR141, CHST12, CITED2, CLIC5, TNIP1, THUMPD2, NFKBIE, RASGRP4, SRPK2, CCDC86, HPCAL1, NPHP4, TDRD7, PPM1G, LAD1, SATL1, COLGALT1, ASB6, HEXB, PLTP, NDUFS7, MFGE8, LDLR, STXBP3, SELENOP, PSD4, TRAK2, DCTD, NFKB1, RPL21, ADM, YIF1A, MAN2B2, EIF3L, ACOXL, RAB21, NRCAM, PTGIR, NAPG, OAZ2, KCNRG, MARCKSL1, NFIC, GYG1, TOP3B, EIF3F, MRPL44, NRAP, BST1, EDF1, OSBPL6, FKBP8, CREB3L2, C5AR1, TICAM1, HS1BP3, NEDD8, KLC1, SETD5, SCAP, FNTB, TAF9B, PDIK1L, H3C6, NUBP2, SCAMP1, TXLNA, ASB13, MED14, SETD1A, MBTPS1, GMDS, SIAH2, PANK4, OAT, DONSON, ZBTB22, ETFB, NABP1, OAS3, DNASE1L1, JAK3, MAML1, TAOK3, ING3, FBXL6, DNTTIP1, SCO1, RPL3, PIK3CG, KLHL9, RCAN1, GLRA3, CCNC, SNX24, RYR1, VASP, SIGLEC1, FNDC7, SLC49A3, VPS54, E2F4, TNIP2, TIPE2, GALNT1, DGAT1, EMC8, MAGED1, MAP6, WHR1, LSM2, LTF, COL5A1, SSR4, RRP1B, RDH14, RPS25, LY86, CD300LF, ROGDI, CCDC77, ARF3, TEAD2, SPINK2, CEACAM1, VPS11, DALRD3, ZBTB39, EVI5, ADGRG3, FZR1, SAMD1, TOP1, HDAC10, INTS12, PLA2G7, ANKRD22, H3-3B, ADAR, STARD8, TNIK, XTBD1, CDCA4, GOLGA4, PITPNC1, CHCHD5, RTP4, TUBGCP4, DGAT2, RPS4X, SNX1, USP4, RSPH1, TMEM140, GGA1, PRPF38A, GOSR2, HTRA2, PSMD7, TPGS1, TALDO1, EGLN2, IL19, GYPC, EFNB2, HMG20B, ALDH2, CASQ2, BCL2L1, TGS1, OMA1, TGIF1, ALKBH2, DLST, SDHB, MIF4GD, RHOU, NARS1, SMU1, EEF1AKMT1, LAG3, ARPC5, APOBEC1, E2F2, CHI3L1, ATP6V1C1, TMEM88, PRPF19, TBCD, COL4A1, PPM1A, EMP1, ZNF280B, FERMT3, NDUFA12, SF3B2, BRD2, ARPC1A, SMG6, IKZF5, ACOT8, SMAD3, TSEN54, ETV5, CLCF1, WRAP73, HDDC2, RBM42, ADGRG5, H4C6, PDHB, GSTP1, XKR8, WARS2, GANAB, ACIN1, TTC28, PHLPP1, ITPKC, PIK3CD, IL15RA, TMED3, KIF22, CXCL1, MAP3K3, AXIN1, ITPK1, ARNT, JTB, EPHX1, TMEM101, HCAR2, RPL30, EMC6, PIGT, BFAR, MRPS7, SLC25A1, AP4S1, KLHDC3, FLI1, PPP1CA, FBXO21, TRIP10, CCDC134, TRIM41, AIMP2, RTN3, GPAA1, RTL6, CPSF4, LYPLA2, HEMK2, TUSC2, PPFIBP2, DDX3X, KLRG1, SEPHS2, MFSD2A, NIBAN1, KRTCAP2, KCMF1, TOM1, GNPTAB, RILPL2, ASPRV1, MXD4, NEURL3, H4C12, PRF1, PSMD8, MMGT1, ZSCAN21, LAMC1, ABR, PITPNM2, AP1M1, CHRM3, LCMT1, SYNCRIP, COPZ2, PAQR7, CGGBP1, PMP22, RFC2, CPNE2, MICAL1, POP7, TBC1D10A, MMRN2, STT3B, EMD, CYTH1, APLP2, MAP4K1, POLR1A, IARS1, FYRD1, BAP1, HTT, RAPGEF1, UTS2B, BASP1, CSRP2, NKTR, VAT1, URM1, EGR4, RFX2, KLHL42, SEC14L1, ACTN4, TMEM167A, RING1, ARPC1B, PRPSAP1, AKAP9, CLIP1, TMED4, RLF, GADD45B, ERLIN1, SP140, USP22, FRMD6, LGALS8, AHDC1, TBL1XR1, NDRG3, PRG2, CLIC4, STK25, APOC2, EXOSC7, CXCR4, SNX16, DBF4, CXCL9, ZBP1, WDR33, DCPS, IKBKE, RHOBTB2, DDX6, OXSR1, ERCC5, PECAM1, ARRB2, SSH3, ALKBH4, NUMB, TMEM168, PTMS, TEX264, CARM1, DEDD2, CCAR1, RARRES2, FKBP2, RAB8A, ASXL1, MT-ND4, SLC25A30, APPBP2, ICAM2, TBC1D2, ZBTB7C, S100A13, PDIA4, LYSMD2, TRAPPC6A, ZP3, CABLES2, PMM2, SETMAR, KDM5A, PRAM1, FLII, ARHGAP9, PCMTD2, TBL3, MSRB1, MCF2L, IFITM5, CDC34, H2AC7, LTC4S, ZSWIM1, TSHZ1, PDSS1, TNFRSF18, MOB3A, VPS37B, SPC25, BACH2, FKBP11, PMVK, RGS9BP, PI16, H2AC12, PSMD10, ZEB2, SLC25A38, PARD6G, MICALL2, MSL2, CNOT3, CTPS1, DTD1, PTPRS, ANKS1A, ADAP1, SETD6, CHD1, PRKCSH, ATF3, DDX19B, TMEM9, ITPR3, TIPARP, ITFG2, UBL3, GOLGA2, DAB2, AACS, PNKP, EIF4G2, SLC25A26, GNG4, PRSS27, TREX1, HDAC5, COTL1, ZNF414, BBS5, RHOV, KRT86, RCOR1, FEM1B, GRK6, PRSS35, EIF4ENIF1, NQO2, NLRP3, RANBP3, RTN4IP1, DUSP6, POLM, SLAMF9, LPCAT3, MED28, GTPBP4, DOT1L, EIF5, SRSF10, ATAD3A, BEST1, CTSA, LTB4R, TPH1, DHX15, TREML4, CDKAL1, NAB1, PLA2G6, OGFR, LMBR1L, ARHGEF4, TLE6, RUNDC1, GPNMB, RSAD2, SPAST, PEDS1, HMGB2, GUSB, UBA7, CRYL1, CLDN10, CIITA, BAZ2B, DGCR6, GRAP, EEF2, FPGT, PARN, MAPK3, LARP1, ZMAT5, ZFPL1, SOCS1, SLC11A1, MGST1, AHSA1, RPL10A, KCNJ12, KDSR, AGRP, B4GALT7, PCDH15, DGCR2, SEC24D, GOT2, S1PR4, ATAD1, PAG1, POLR1F, MRPS2, ELMO1, PLK1, ZBTB3, VPS35, CCDC66, KLC4, PGAP6, AP3B1, GPT2, BAK1, LARS2, STRN4, SERTAD1, SHE, IQCE, PTCD3, HMGCL, EIF3D, HINT2, GPR137B, UQCRH, IGFBP6, KEAP1, HMGCR, LRRC41, H2BC11, DOK3, MAST2, FAH, TTC33, ANKS3, LONP2, ACP3, CLEC7A, SMYD3, NSUN4, UPK3B, NDUFA6, KHK, NKX6-1, CHMP1B, ACTR5, GPSM1, ERICH1, MRPS21, ZW10, SLC35H1, AZIN1, NOP56, STX18, SRPK3, METRNL, EFR3A, EVL, TOR3A, THSD4, STX5, MRPS27, PRKACA, PDLIM7, MRPS17, FGD2, MTA3, UACA, MAD2L2, SAMSN1, MRPL43, PEX11B, KIAA1217, GLIPR2, BRD7, MTRR, BFSP2, HSPBAP1, RND3, H2BC12, ZNF24, GDI1, PANX1, MRPL36, PWWP2B, FADD, DNMT3L, DENND2B, LRRC57, TSPOAP1, SPINT1, ETV2, TAP1, PDS5B, HOXA7, TWF2, GART, EIF2B4, LRP8, SLC16A6, MRPL58, RAB20, PGRMC1, CELF2, MED16, MRPL35, TMEM132E, PCDH7, CDKN2B, THAP4, CCDC88C, APOBR, NHERF1, ABRA, STXBP2, CDK9, CXXC1, PDE3B, CRYBA4, PIGS, EIF3H, ATP13A1, ALDH18A1, OOSP1, IRX5, TIMM17B, IRAK4, GIGYF2, KRT12, RAB9A, RBBP6, RANGRF, MRPS34, CNR2, SMPD1, STRAP, CLN3, EXOSC2, NDUFB9, PFKL, YRDC, SKIC2, DOK2, SPI1, PPP1CB, PTPRJ, CCNDBP1, PLA1A, RAB15, SESN2, PIP4K2C, CAPRIN1, RASA2, USP5, STC2, CMTM7, SH3BP2, ZNF496, GIPC1, CEBPE, PELO, KCTD2, SLC30A5, CCND3, EHBP1L1, ANTXR2, GTPBP1, HOOK2, NAGK, PPIL2, NFAM1, FOXK1, ARL6IP4, STX11, ECI2, BCAP29, TNFRSF11A, OASL, DDX47, RPL36A, LAT2, RDM1, LTA, IFT140, PGRMC2, TRAF3, DUSP7, MCM3, COPS9, PTX3, SLC7A2, EPC1, CTSG, JAKMIP1, MTX1, ATP1B3, RPS4Y2, COXFA4, PTAFR, PLXNC1, TMEM43, NXPH1, NSUN2, VKORC1, GPR68, MTHFD2, TADA3, STX3, TMEM97, SAMD11, TULP4, ACOT7, UPB1, TMOD3, GGTA1, NRXN3, SAP30BP, SART1, MAN2B1, EMG1, POLR2A, CFDP1, GSPT1, NEURL1, SECISBP2, ZMYND15, NUDCD2, F5, GDE1, PKD2, KDM3A, GRIP1, NAGA, SLC30A9, TLE3, SLC4A1AP, SYT4, TADA1, PRKD3, GAS2L1, PHF21B, VPS16, RRP9, TSFM, FRRS1, QTRT2, GAS7, TM9SF4, FASTKD1, DGKA, UNC93B1, PDK1, IFITM1, OAS2, TXNDC5, NOL12, HERPUD2, IGF1R, SFTPD, FNTA, PFDN4, MARK2, BCL9L, HNRNPH1, IFIT3, SNRNP70, PPM1H, IGDCC4, TNFSF12-TNFSF13, PIM1, MCTS1, COL15A1, FMNL1, TTF2, METTL1, SUN1, HMOX1, AHSP, PCDH17, PIGU, ANP32A, CLDN1, FSCN1, MLST8, COG4, MED13L, PLK4, CHST10, HIP1R, IL10RB, TYROBP, SORCS2, MST1R, TMEM181, RAD9A, NDUFV2, RGS9, ADSS1, KDM4C, GPSM3, ALDH1A2, SLC44A2, CFP, FOXO1, TBC1D2B, ABCA7, DPP8, U2AF1, NRBF2, TIMM13, SUSD3, ARSG, TFAM, HSP90B1, CACNB3, PTP4A3, IFT22, CAPZB, ARHGAP30, TGM2, PI4KB, RPS2, LONRF1, PRKG2, PPP1R3B, WDR62, MPDU1, CAMKK1, UBXN8, DLGAP4, AP2B1, ZNF512B, CRLF3, MX2, ANKRD50, SBK1, ENPP1, ITGB7, TNFRSF21, ZMIZ2, H1-2, KHDRBS1, MORF4L1, FOXN3, AFG2B, CYB5R3, POLG, MTA1, SIN3A, ERCC3, DHRS7B, BABAM2, PTGR3, SEC23IP, SPIC, EPHA2, LONP1, CELSR3, SNF8, USP2, EYA3, AK2, CDKN2D, SLC28A2, STARD13, UBE2M, ZSWIM4, AGPAT2, MKNK1, PKM, H2AC13, STARD4, SRA1, CYB561A3, EIF3C, NRIP3, MCAT, THOC1, MRPL40, POLDIP3, LRIG1, NEO1, ATP6V1A, PLIN3, ENPP2, SKIL, SPHK2, DENND2A, MYBPC3, MFSD11, RNASEH2A, PTBP1, MBD6, CDC27, POLR3H, GET3, SLC4A1, RASAL1, SLC66A3, PPA2, KDM5B, ECD, PPP4R1, NUDT21, ARHGEF1, SEC23A, PPIB, GLUD1, BCAS3, CERS2, AHRR, CLK2, TIMM10, TMEM40, SPSB3, DNAI7, CCNB1, ISG20, WDHD1, BECN1, HARS1, WARS1, CCDC28B, PKP3, POU6F1, MRPS26, EML3, GPD2, EPS8, CST3, SH3GL1, PDPK1, WTIP, VRK3, ECE1, TRAM1, TRPC4AP, GPR174, SH2B2, DPYSL3, SGK1, DGKZ, TREM1, DGKH, GPATCH3, DCTN2, GSTM4, UBE2L6, NIPBL, LATS1, STAB1
Column: pone.0032150.s001.xls-Sheet5-Unnamed_1
Caption: the four groups and the group of 3,692 differentially expressed genes are summarized in **Table S1**  (XLS)  Click here for additional data file

Paper: PMC3288072 (part 2 of 2)
